Source: Rummagene, which extracts columns of genes from supplementary tables. Genes are given as human symbols even where the study used another organism, and not in the table's order.

Genes (418): GSTM3 COL4A1 ABCG2 ETNK2 UGT1A5 SLC27A5 ACAT2 QDPR NOL3 GSTA4 COL4A2 EGR2 GFOD2 SLC44A1 SLC44A3 PLTP TMSB4X MME ARHGAP30 PDK1 THRSP GRHPR NCF4 PEX11A PGRMC1 EPHX2 BTG2 ACAA1 MAOB FCGR3A IDI1 H2BC14 LEPR HAO1 GSTM4 SLC16A7 CCDC80 CSF2RA BDH2 ST3GAL6 AMY1A CGREF1 SAR1B ALDH1L1 CFI ALDOB ABCB11 HSD17B4 FMO1 PPIC DNTT CYP4F8 RDH11 SLC37A4 ASS1 UGT2B28 GOT1 MGST3 ZWINT NDC80 CMBL CFH UGT2A3 ATF3 SLC15A3 INSIG2 PLCG2 SLC47A1 DPYD MMP12 MVD ACSS2 CD86 PDZRN3 SLC7A8 GADD45B CABCOCO1 CKAP2L CYBA PSMD14 BCL2A1 COL3A1 CTH SLC16A5 SARDH C1QB HSD17B6 ANGPTL3 CA3 TMEM64 CRAT ECHDC1 NUF2 SLC25A20 PKLR PLG CCL2 ACACB FN1 MSMO1 CA1 AQP9 CCR5 PLA2G4A EAF2 SLC11A1 NFE2 CFB CYP39A1 TKFC KIF22 GSTA1 APOA2 ALDH3B1 SLC25A15 HADHB TAT ASL C4A PSTPIP2 HSD17B7 CYB5A ECHS1 IGSF6 ITGBL1 SMC2 INPP5D CLPX LIPC SREBF1 PTPRC ACMSD CD68 UROC1 SLC2A2 SULT1B1 NR1I3 ADGRV1 TMEM97 SDHB LAMB3 HGD CD81 SCP2 CDCA8 LAMA2 CTSS FCER1G SPC24 CD300A RELB RIDA BUB1 PHYH TBC1D23 CYP2C19 IMPA2 SLC16A11 FGL1 EVI2B MCM2 POR C1QC STARD4 UGT2B7 LIG1 SERPING1 HMGCR SLC27A2 GNGT2 EXO1 CPT1A NUDT6 UHRF1 AQP8 PGD F13B SHCBP1 CDCA3 MGLL ACOX2 DECR1 AHSG GABARAPL1 EBP FGL2 C9 PCK2 ACOT1 DOCK10 FDPS ACACA KNSTRN PDZK1IP1 LY86 TM7SF2 PCSK4 CCL4 CYP8B1 DERA TYROBP PRC1 LGMN DHCR7 MCM6 CYP27A1 SLC22A5 PMVK SLC35A3 PCOLCE NCKAP1L IL10RA SQLE AKR1E2 MS4A6A CD5L SOX4 SELENOP VTN DBT FBN1 PCSK9 UBD PDE3B VEGFB PANK1 PLK1 CLSTN3 FBXO21 ALDH7A1 REEP6 SH3KBP1 H2BC12 FCGR1A GLYAT SULT1A1 DCXR THEMIS2 AACS ARG1 AADAT FRMD4B CYP51A1 CA14 TLR4 CROT ALDOC C1QA ACADSB OTC LMAN2L ADH4 ACLY UGT1A1 GSTA3 HJURP EBI3 CYP2C8 PANK3 NSDHL RGS16 ETFDH RGS10 SLC13A3 HCK MID1IP1 ETNPPL SLC7A2 MAT1A VSIG4 ETFRF1 SHMT1 HMGCS1 INSC ITGAL CSF1R RAB30 ABCD3 RGN HADH PBK TFPI2 CD53 HMGCS2 AKR1D1 ITGB2 GSTA2 NAALADL2 PILRA TKT CPS1 AASS RGS19 HTATIP2 DMGDH RAC2 CENPU C3 TREML4 DHCR24 KLKB1 TLR2 ALDH3A2 CENPM NEK2 THBS2 DPYS RACGAP1 KYAT1 C4BPA GLS2 MCM3 ELOVL6 PRODH AURKB MANBAL MMD RBP4 CXCL10 ALDH1A1 CCL7 ROPN1L ABHD6 ECT2 FIGNL1 PAH PAOX VNN1 FERMT3 SRD5A1 ACOT2 MMUT ABCG5 ME1 INSIG1 GYS2 EHHADH CHRNA2 PZP FADS1 MKI67 PGRMC2 HSD11B1 DUSP9 CYB5R3 OLFML2B ITIH3 FDFT1 CDCA5 TBC1D31 SLC10A1 CD48 HMGCL CYP2C9 NIPSNAP1 ECH1 PRSS23 GMDS FABP1 C8B H2BC17 CFP PCK1 RHBDF2 TCF19 FBP1 UGT1A3 ZGPAT GNGT1 FASN SLC16A1 NCF2 GPAM TLCD4 LRFN3 CCNA2 SLC2A4 COL6A3 ACSL1 FSTL1 LSS C8A SASH3 HSD17B12 OTP UGT1A6 SERINC2 APBB1IP TTR PXMP2 CAT NCAPG SORD IL6 TDO2 COL1A2 SEC14L2 SREBF2 BHMT SDS VIM ADGRE1 GNMT FMO3 DOCK2 SYK BIRC5 CDC20 PNPLA5 KHK FADS2 CENPE CHRNA4 SLC38A4 TMEM45A ELOVL5 ACOT4 IRF5
Column: 13293_2018_205_MOESM5_ESM.xlsx-Additional_File_5-Unnamed_2
Caption: relationships between gene pairs and were independently constructed from previous human and mouse studies [3**5**]  KDA results. Left Panel shows the liver tissue results, while right panel shows the adipose tissue results. (XLSX 71 kb)

Genes (482): DHRS7 OTOP1 PRC1 PCSK6 DMKN PATJ DKK3 KIF20B CCNB2 OSR2 SYNCRIP MYRF TRIP13 KIF2C GPD2 ECT2 CPT2 STAP1 ARPC2 MEGF6 GAS1 CASP1 PCOLCE LAIR1 NXNL2 ETFDH TCEAL3 RAD54L BNC1 NDC80 PTGIS TOP2A SOD2 DENND1C COBL COX5B SNX20 GPR34 GRHPR SMC2 VIT CYC1 DLAT PLCG2 GLT8D2 SHCBP1 STK26 TMEM125 WAS LCP2 CIDEA CNN1 HIBADH CRYM KIF22 KCNN4 MELK WFDC1 CFTR DPP4 IL1RN LMOD1 ACAT1 FBN1 FCGR2A CTSS EHHADH KNSTRN CDKN2C APOO ADCY6 CDCA8 PCP4 ST8SIA4 PI15 DEPDC1 PSD4 UQCRC2 UHRF1 SH3BP2 RHPN2 SCCPDH ITGAL SLAMF8 MLYCD ARHGAP15 CDC25C CXCL10 THBD CAPG TLR1 GMNN ITGB7 BUB1 HIBCH BCKDHA TMEM119 ATAD2 H2BC14 FN3K SLC47A1 MCM6 NR2F2 GPD1 MYL9 RAB3IL1 SERPINC1 CD72 ARPC1B CYP2E1 EVL HEXA TIPE2 ANXA2 FDPS CPS1 INSIG1 ALDH3B1 GATA6 CLEC4D KCNAB1 PPP1R1A SLC1A3 GPC3 PMM1 MYH11 CCNA2 PBK IKBKE AURKA SPOCK2 PLA2G7 MPEG1 SLC25A1 CKAP2L TMEM98 CCBE1 ECHS1 IFNG TLR7 VSIG4 CDCA3 FNDC1 ETFA PDLIM3 NFE2L3 UNC93B1 DECR1 LSS TMEM202 SH3BGR DENND4B ARHGAP6 PTPN13 SULT2A1 INCENP ALOX15 SMC4 C6orf132 CD9 SPAG5 CSF2RA RETN MYLK CENPE BIRC5 CD68 PRUNE2 STYK1 CAPN6 ACTG2 TMEM25 SLC2A4 MAD2L1 PCCA TMEM120A KCNMB1 PCCB WT1 UPK1B EXO1 PKHD1L1 SEMA3A SLC2A5 MCCC2 NDUFA10 RGS2 RSPO1 IDH3G AEBP1 CTSZ FIGNL1 CARD11 HGD EBI3 NUSAP1 NRROS CAMK1D PPARG SLC25A10 CD44 SCD LIPA COX7C SULF1 SCN3B AHSG THBS3 CKS2 ADGRF4 DGAT2 MYCN CLDN10 EMP3 F2 PTPRO TDO2 CD83 CLEC7A APOA1 CTSB COL8A2 PCLAF NKAIN4 DGAT1 FLRT2 KIF11 RAP1B RACGAP1 HMMR HEXB GJB3 EFHD2 FOSL1 COX7A1 FMOD ACLY ATP5F1B ACOT2 PIGY IGFBP6 HACL1 HADHB TK1 KLF15 SFXN1 UQCRC1 TST ANTXR1 CCR7 CENPM PANK1 SLC39A8 PPP2R2B KRT7 FXYD5 ESRRG SELENBP1 TTK IDH3B FLNC CEP55 FCGR1A CNR2 IL2RB PON1 MAP4K1 MEOX2 AURKB LOXL2 CACNB2 TSHR APOB SEMA5A COX5A RAD51 CCNB1 PYGL PGM1 AACS CRB2 SDCBP IDH3A PERP NHSL1 SDHB PC ACAT2 AGPAT2 ASF1B EFEMP1 CYBRD1 OPN3 GYS2 PLG TNFAIP2 BSCL2 CXCL12 CXCL2 METRNL CLEC4A IRAG1 PRKAR2B CXADR PTPRD GJB5 BAIAP2L1 ACTA2 FOXM1 GYS1 SPP1 COXFA4 ACSM3 RBPMS2 ACSS2 PPARGC1A NDUFV2 SFRP2 SYPL2 CS CCDC88B PPA1 IKZF1 RBP4 CXCL1 CORO1A HELLS PLXNC1 ITGB2 ARHGAP45 GPSM3 CDC20 MYO9B FANCI ECH1 PGD TKT ARHGAP30 SASH3 CYCS ME1 CSF1R NUDT7 LAPTM5 DBF4 MKI67 PTN CPT1B PPL TYMS KRT19 NCAN ME3 POLE2 SLC16A4 ACO2 FN1 ATP1B1 ERCC6L ALDOB WASF1 COL3A1 C2 KNTC1 NPNT CD248 HADH IMMP2L ACADVL ARHGDIB PCP4L1 SREBF1 ECM1 JPH2 CDCA2 SMAP2 UCK1 FASN P2RX4 ADISSP MECR GRN BATF ACAD11 TRIM59 SLC25A20 THRSP DOK2 MCM2 CLMB ACACB ECRG4 C11orf86 OIP5 PRKCD PPARA NFKBIE MSLN ZNF569 RDH16 CCL3 ECHDC1 PDHA1 COTL1 CCR5 NDUFB9 E2F8 CDH3 CENPU LDHB CENPA ACADSB GPM6A ELOVL6 DNASE1L1 CDCA5 CD2 IDI1 INPP5D PPARGC1B NDUFB5 PFKFB1 PLK1 NUF2 NCAPG SQLE CIDEC DBT PTPN18 TLR2 GLYAT NDUFS1 LGALS7 LSR CSRP2 LCP1 NDRG2 CCDC92 CAMK2N1 MMUT ADIPOQ CLSPN NDUFV1 MCCC1 FH SPOCK3 KYAT3 APBB1IP TPX2 SHTN1 SUCLG1 SLC25A16 KIF15 STMN1 PHYH CDT1 ACADM NBL1 DLD SGO1 WNT2B SLC36A2 MVD ACSL1 DTL ACOT11 GINM1 GPAT4 ASPM MFAP5 NDUFA5 STEAP2 ARHGAP9 SPDL1 RRM2 NSDHL CTXN1 BRCA1 ROR2 COL4A6 TAGLN NCF2
Column: 13293_2018_205_MOESM5_ESM.xlsx-Additional_File_5-Unnamed_10

Paper: PMC6196429
